Paper: PMC9716260
Source: Rummagene, which extracts columns of genes from supplementary tables. Genes are given as human symbols even where the study used another organism, and not in the table's order.

Column: cd-21-1491_supplementary_table_3_suppst3.xlsx-Sheet1-Unnamed_1; cd-21-1491_supplementary_table_2_suppst2.xlsx-Sheet1-Unnamed_1; cd-21-1491_supplementary_table_1_suppst1.xlsx-Sheet1-Unnamed_1
Caption: Click here for additional data file
Genes (215): SUPT20H BAG6 BRCC3 PIMREG TADA2B KAT6A NEK2 PKN1 UBAP2L BRPF1 MED19 CENPP GATAD2B RPRD1B DAXX PARP1 NDUFAF5 CHD1 CDKN2A COQ3 GLMP ARID3B GATAD2A ATXN7L3 TRIM28 HMCES SRSF4 MPHOSPH8 HMGN1 LEO1 SMYD2 H3-3B EZH2 STK3 TBL1XR1 BIRC2 ARID1A SIRT6 ALKBH5 PIF1 DPF2 H2BC26 MRTFA KMT2A GFI1B FLCN SETD1B VRK1 NCOA6 TRIP4 ERCC1 ZZZ3 MTA2 CIRSR MED24 TAF3 P4HB ARID4B E2F1 PHF23 IWS1 TNKS KMT2B CCAR2 CHD7 HDAC2 MED16 LIF NKX2-2 HDGFL2 TAF13 ATF7IP AIP KDM1A CHD8 LDB1 TCEAL2 MEN1 ELP4 MBD3L2 KDM4B PHF2 CBX4 DIDO1 CENPL TRIM33 EPC1 TAF4 SIRT7 ATRX KLF1 NAA40 ERCC4 GFPT1 HAAO FBXO11 NFYA SUDS3 DLD HASPIN ZNF281 H2BC5 TADA1 TAF6L MDC1 WAC DPPA3 CREBBP MORF4L1 EPC2 PHF21A ANP32E FKBP6 PDS5A MBD3 TDP2 MAPKAPK2 CD1D MUC1 DEPDC1 H1-4 PHC2 ZMYND11 CDYL KAT2A CARM1 SMARCD1 PHF1 PHF13 CCNC CDK13 RNF169 SETD5 SRSF5 PHF19 BRD9 ENY2 BRD2 PYGO2 CBX7 EP300 KMT2C ZNF593 USP21 EGLN1 DPY30 BACC1 FTO DOT1L CPSF7 BMI1 HDGF CCNT2 KMT2D MED13L SUZ12 MED25 GATAD1 MTA1 ARID2 RAD54L HDAC4 HNRNPA2B1 INTS12 RFX5 EHMT1 HDAC1 MBTD1 SLBP ACTR5 H1-2 LRWD1 TAF5L ELOA JTB KMT5A ZNF217 EED DYNLL1 PIAS1 KMT5B DNAJC2 UCHL5 PAXIP1 PSMC3IP TLK2 SMARCA4 MEAF6 CENPO SLC22A6 HMGB3 MED23 CREG1 CENPU H2BC9 WAPL EMSY TP53BP1 SMARCAL1 ASH1L PAGR1 CCNT1 SCAND1 UBR2 MEMO1 POLE3 UBE2A DLST HELZ2 UBP1 DCAF6 P3H1 SUPT7L CABIN1 CHRAC1

Column: cd-21-1491_supplementary_table_5_suppst5.xlsx-Sheet1-Unnamed_2
Caption: Click here for additional data file
Genes (14): SMARCA4 EZH2 CARM1 BRD9 SMARCAL1 ARID1A EED CBX4 ARID2 BMI1 EP300 HDAC2 SMARCD1 SUZ12
